Paper: PMC12824706
Gene lists read by software from the paper's tables and supplementary files (Rummagene). Names were converted to human gene symbols, whatever the organism studied; row order is not kept.

Column: BLOOD_BLD-2025-028441-mmc3.xlsx-Fig_4A-ens_id
Genes (395): FAHD2A, PFN1, VASH1, ERCC6L, ULK1, SCMH1, INTS2, GLB1L2, SGCB, FOSL2, ZBTB7B, EID2, ARHGAP44, SLC33A2, AARSD1, POPDC1, ZFP90, PLEKHG1, MARCHF9, FSD1, FAM50A, NR1H2, CCDC43, LRRC10B, GOLGA8B, ZNF605, ZNF287, CAPNS1, GPN2, HAGHL, ARHGAP39, LRRC61, STRN4, MAMSTR, MRI1, PTPRS, GPR101, UCK1, VGLL4, ZMYM1, GRINA, ZNF175, ZSWIM8, SYCE2, CTXN1, ANAPC7, DUSP6, EVL, NBPF3, DDX39B, MTFMT, NICOL1, PPIC, LUC7L, MTURN, SENP3, SLC4A1AP, FOXRED2, CD320, TGIF1, ASRGL1, EEF2, BCL7A, MGAT1, MPG, PHPT1, EIF5A2, RILPL1, ERRFI1, APBA3, PSD, SAMD1, SLCO4A1, CUL4A, SMARCD3, ZEB1, MED25, ZNF747, MAGI1, TMEM184B, WNT10B, SRSF10, ENOX1, ZFP30, SLC9A5, ANG, HCST, RCC1, RHPN2, PLK1, ZNF500, PLEKHB1, CDT1, MIER2, ZNF285, TRO, FAM167A, PCGF6, DBP, SNRPN, TUBG2, GSTP1, ZNF480, ZNF79, PTMA, PDCD7, BCAR1, NAA25, RRP7A, PPM1F, METTL22, SNAI3, GALK1, MRPL22, PIM2, SPPL2B, NT5C3B, ERF, ZDHHC11B, DYNLRB1, TMED3, PRIM1, USF2, HHAT, DNM1, UBE4A, SMAD7, SAMD3, PTK2, CHD3, DNAJC8, SIRT7, AKAP3, RUNX3, TOB2, SFMBT2, RNF123, CLEC11A, MMP23B, FHL2, JAK3, NDUFS6, GTF2F2, DENND5A, UQCC1, NASP, ZNF843, PRR16, VAT1, GINS3, ETFB, ZNF615, IRF3, MESP2, KCNC3, ZNF391, C20orf96, PJA1, IGSF9B, ZFHX3, L3MBTL3, EGR4, JUND, MICB, EXOSC10, CNDP2, USP51, GRIPAP1, HHIPL1, WDR18, PGAP3, ADCY9, PRR7, ARL6IP4, NR3C2, ZMYM3, ZNF71, RGS17, BCKDK, NOP2, MAGED4B, GRAMD4, MEX3D, ESAM, SLC19A1, FGF2, FOXO3B, TXNDC5, RHOT2, PINK1, RTCB, NEGR1, APBB2, AP1S1, CHUK, STUB1, SFMBT1, PLEC, GALNT7, MYH10, NUP85, C1orf216, EMC10, BCAT2, SAMD14, ATP8B2, MSH3, CCDC71, NSMCE1, PLCH1, EFNA4, ZNF540, CBX2, ATXN2L, STK3, KLF1, SOX12, PIGL, TNPO2, ADAM23, KRABD4, ULBP1, MLH3, PHF19, VAV3, RAB6B, GABRB2, TFDP1, DNAAF3, SPTBN4, PAOX, DPY19L2, ST3GAL4, SSBP4, MMP16, MYO18A, PHF21B, DIXDC1, KDM2B, RCC2, INSM2, DLX4, STX1A, USF1, GPRIN1, PGS1, ZNF26, CNTLN, PVR, SEMA6A, FGF12, TRNP1, TPGS1, KCTD1, ZNF546, GPI, PRPF6, MROH6, STX3, NKRF, MAP3K6, TYMS, RAE1, CORO6, KAT2A, SMYD5, ARHGEF18, MYCBPAP, AKAP17A, FOXN4, ALG1, ZNF582, ZP3, ZNF329, MORN3, MECOM, HOXC4, ST3GAL1, LRP1, PELP1, CBX6, IQCE, CCDC124, DEK, HSPA12A, CNTNAP1, DDX3X, PPT1, CDK10, UBE2G1, HSPB1, SPIN3, FOSB, ZMYM6, LEF1, RBMX2, WNT5A, ANTKMT, PPP1R37, NTRK2, MEIS2, EXOC7, THOC6, RNF8, PAN3, PEX11G, NRSN2, ONECUT1, NDUFS7, NDUFB8, GTF2F1, DEF6, ADCK2, ARHGAP35, TP53I13, PDCD2L, TBC1D24, FBXO46, BAG5, STXBP6, CLIP2, UBA1, ZNRF1, RSF1, ABCC4, TMEM121, CTSD, ISG15, COXFA4L2, SIRT6, NR1D1, ANKRD11, KLHL13, MSL1, TSEN54, TUBB, DDN, PPARGC1A, PARVB, RGS20, NUDT14, C1orf56, AMIGO1, CSNK1G2, SPRY4, IKZF4, MED9, CDC34, PATZ1, LZTR1, TEX22, ZMYND10, KDM5C, SCML2, KLHL29, ZNF512B, BAZ2A, TIMM13, MRGBP, PER1, TRAPPC5, FAM120C, DOCK3, COPS6, DNA2, SIN3B, JAM3, TMEM101, PFKFB3, TMEM109, GNA11, ZNF552, SNRNP35, NACAD, OGDHL, PLA2G4C, SFXN1, PYCARD, MAP3K10, FAM124A, TRIO, CCDC97, DMXL2, DTNA, RPL36, ZNF165, CDHR2, ZNF575, NTMT1, UNKL, FBXO7, MRPL36, ZFHX2, FBXO44, ZNF74

Column: BLOOD_BLD-2025-028441-mmc3.xlsx-Fig4B_genes_inc_expr_NRF1-gene_name
Genes (425): MECOM, CHD3, PELP1, TP53I13, HCST, NEGR1, ULBP1, USF1, PLA2G4C, SLC33A2, NKRF, NT5C3B, ZNF552, TOB2, GALK1, SIRT6, MYCBPAP, MAGI1, PDCD2L, STXBP6, ZNF165, SAMD3, CCDC124, GALNT7, TMED3, TXNDC5, SMARCD3, WDR18, MESP2, PPP1R37, PDCD7, PTK2, ANTKMT, ETFB, NBPF3, RAB6B, CTSD, UBE2G1, EPOP, MPG, UBA1, TPGS1, TMEM184B, MGAT1, JAK3, MMP16, GNA11, PFN1, JUND, TYMS, TEX22, MMP23B, CDK10, PAOX, PARVB, ZMYM6, ARHGEF18, SOX12, APBA3, LRRC10B, MRI1, CTXN1, NDUFB8, ARHGAP45, TFDP1, MORN3, EGR4, MYO18A, AMIGO1, GPI, DNA2, ZNF512B, ZNF582, PIMREG, GRIPAP1, FBXO46, ZNF500, ATP8B2, TUBG2, ATXN2L, RUNX3, BCAR1, ZP3, ZNF287, DOCK3, SPIN3, NUDT14, FHL2, RSF1, FAM167A, RAE1, HOXC4, NOP2, KDM2B, ONECUT1, ESAM, MIER2, TMEM101, SELENOW, CUL4A, SLC9A5, RDM1, ST3GAL1, ZNF575, MEX3D, SIRT7, FGF12, NOP53, TBC1D24, DDN, DTNA, CDHR2, MED9, AARSD1, CORO6, ARHGAP44, EEF2, ZMYM3, HSPB1, COPS6, ZNF74, CBX2, ZNF615, ENOX1, NUP85, FAM50A, RHOT2, FOSB, NDUFS6, ZNF71, ZNF26, PIGL, PATZ1, ZMYM1, DUSP6, FGF2, SGCB, PPIC, MTURN, ERRFI1, ABCC4, TGIF1, RBMX2, METTL22, ERCC6L, ZSWIM8, DPY19L2, CLIP2, ZNF175, TIMM13, LZTR1, UQCC1, LRRC61, ARHGAP35, CDC34, DDX52, MRPL22, DHRS11, PRPF6, MSH3, NR3C2, TMEM266, SRSF10, USP51, GET1, RPL36, ERF, UBE4A, PRR29, C20orf96, PTMA, ANG, MRM1, RHPN2, EID2, PPT1, ZDHHC11B, ADAM23, HHIPL1, GOLGA8B, DDX39B, KCNC3, ISG15, IQCE, EMC10, PRELID3A, ALG1, STX3, SAMD14, ARL6IP4, HHAT, FAM124A, ZNF747, SNAI3, GRK3, SLCO4A1, CSNK1G2, PJA1, RRP7A, H2AC15, RTCB, CCDC97, C1orf56, CARMIL3, COXFA4L2, ANKRD11, GRAMD4, ARHGAP39, SENP3, SNRNP35, DEF6, TMEM121, SRCIN1, KRABD4, MLH3, ADCK2, L3MBTL3, RGS17, ZNF605, STX1A, ZNF546, MTFMT, ZNF285, PFKFB3, STUB1, THOC6, NR1D1, BAZ2A, TNPO2, DIXDC1, NSMCE1, IRF3, CLEC11A, CALHM6, MROH6, SNRPN, FOXRED2, SPRY4, BCL7A, VASH1, SEMA6A, AKAP3, SMAD7, ZNRF1, FSD1, ZBTB7B, SCML2, MYH10, DNAAF3, ZNF391, MARCHF9, SFXN1, UNKL, PRR7, IGSF9B, ZFHX3, CNDP2, FOXO3B, ELOB, NACAD, GINS3, RCC2, UCK1, DMXL2, DENND5A, SCMH1, NAA25, PHPT1, STRN4, VAT1, EXOC7, FOSL2, USF2, GPRIN1, SPTBN4, PGS1, ZNF79, NDUFS7, FBXO44, POPDC1, ZFP30, LUC7L, GABRB2, LRP1, NASP, VAV3, GTF2F1, PINK1, TRIO, PPM1F, DDX3X, OGDHL, PHF21B, GSTP1, MAP3K6, CDT1, SFMBT2, VGLL4, KLF1, PHF19, CBX6, SAMD1, PEX11G, EFNA4, WNT5A, ZNF329, C1orf216, HSPA12A, RNF123, PRIM1, JAM3, ZFP90, TRO, ATP5F1D, DLX4, NR1H2, FBXO7, CNTNAP1, RNF8, FAM120C, FOXN4, CAPNS1, ZMYND10, KLHL29, GPR101, DYNLRB1, MRPL36, PLK1, STBD1, PTPRS, RGS20, FAHD2A, RCC1, MICB, AP1S1, SLC19A1, PGAP3, NRSN2, MRTFB, TUBB, MAP3K10, GPN2, BAG5, RSPH14, BCKDK, PLEC, MAGED4B, SYCE2, MED25, GRINA, EVL, NICOL1, STK3, NTRK2, INSM2, BCAT2, MEIS2, PRR16, CCDC43, PNMA6A, PIM2, CFAP52, GTF2F2, CNTLN, MSL1, ULK1, SIN3B, EIF5A2, HAGHL, PCDHGB5, MRGBP, PLCH1, ZNF480, SPPL2B, ADCY9, PAN3, CHUK, PER1, TRNP1, NBPF11, PYCARD, LOC112694756, ZFHX2, MAMSTR, H3C6, GLB1L2, PLEKHG1, ZNF540, PIDD1, DEK, INTS2, TMEM109, ZNF843, RILPL1, PSD, SSBP4, DNAJC8, AKAP17A, EXOSC10, KCTD1, KLHL13, ANAPC7, CENPS, KAT2A, IKZF4, TSEN54, NTMT1, PPARGC1A, PCGF6, SLC4A1AP, ASRGL1, APBB2, PLEKHB1, WNT10B, DNM1, SFMBT1, CD320, ST3GAL4, PVR, DBP, CCDC71, NIBAN3, KDM5C, TRAPPC5, SMYD5
